Gene lists read by software from the paper's tables and supplementary files (Rummagene). Names were converted to human gene symbols, whatever the organism studied; row order is not kept.

Genes (7): C2, C4A, C7, C9, SEMA4D, TWF1, C3
Column: Table7.XLSX-Sheet1-Unnamed_2; fpls-09-00089.nxml--Chra
Caption: environment suggested the existence of one to three eQTLs (Figure 3, Table 4, Table **S7**)  Comparison between QTLs for PDgr and eQTLs for TGs unconditional and conditional expression levels in the first environment  Click here for additional data file

Paper: PMC5810251
